Paper: PMC9149803
Source: Rummagene, which extracts columns of genes from supplementary tables. Genes are given as human symbols even where the study used another organism, and not in the table's order.

Column: proteomes-10-00014.nxml--Associated_with_Activated_Networks
Caption: 22 TFs were associated with activated and 25 TFs were associated with inhibited networks (**Table 6**)  Transcription factors revealed with causal network analysis: LR12 + TAK242-treated vs. scrambled peptide and vehicle (30% ethanol)-treated arteries. DEGs with higher expression in LR12 + TAK242-treated group (log2 > 2, p < 0.05) and with higher expression in scrambled peptide-treated group (log2 < −2, p < 0.05)MEF2CISL1EHMT2ASXL1BCL11BANKRD42YBX1GATA4CCND1MYBLRRFIP1ESRRANOTCH4GATA1TBX5NRIP1TRIM32HDAC4Associated with inhibited networksHDAC5SREBF1MED24Ncoa6ZBTB32NKX2-1NEUROG2DLX2NCOA6FOXJ1FOXD1ARHGAP35MED1ZNF423CITED2CBFA2T3TCF12HLFIKZF2MYOD1GFI1HLXSPDEF
Genes (40): NRIP1, MYOD1, BCL11B, ZBTB32, IKZF2, SREBF1, ARHGAP35, ESRRA, HDAC4, ISL1, YBX1, SPDEF, NCOA6, TRIM32, ANKRD42, MYB, MED1, LRRFIP1, TCF12, CITED2, ASXL1, DLX2, CBFA2T3, HLF, HDAC5, NOTCH4, FOXD1, MED24, GATA1, CCND1, NEUROG2, GFI1, EHMT2, HLX, MEF2C, GATA4, NKX2-1, TBX5, FOXJ1, ZNF423
